Paper: PMC7523182 (part 1 of 4)
Source: Rummagene, which extracts columns of genes from supplementary tables. Genes are given as human symbols even where the study used another organism, and not in the table's order.

Column: fonc-10-01631.nxml--Gene
Caption: algorithm with cross-validation (Figures 2A,B), after 1,000-time iterations, a 17-gene risk signature was constructed (**Table 1**)  The 17 metabolism-related genes associated significantly with overall survivalACADSADRA2AALAS1APODARSFESRRBFOXO3HSPH1KLF15NR1H4PCSK1PIK3R1RNASELRUFY1SFNSH3GLB1SPTSSA
Genes (17): ACADS, ADRA2A, ALAS1, APOD, ARSF, ESRRB, FOXO3, HSPH1, KLF15, NR1H4, PCSK1, PIK3R1, RNASEL, RUFY1, SFN, SH3GLB1, SPTSSA

Column: Table_2.XLSX-Glucose_metabolism_pathways-TRIP10
Caption: Click here for additional data file
Genes (16): ADRA2A, CFTR, DNM1L, FABP5, G6PC1, G6PD, GRB10, LRP5, PAX6, PIGA, RACK1, RRP8, SLC25A13, SLC5A11, SORBS1, ZMPSTE24

Column: Table_2.XLSX-Glucose_metabolism_pathways-YWHAE
Caption: Click here for additional data file
Genes (20): ADCY5, ADCY8, AKR1A1, ARPP19, C1QTNF2, FKBP1B, FOXA2, G6PD, GCK, GRB10, GSK3A, ISL1, MDH1, MYBBP1A, NAMPT, NCOA2, PFKFB2, RRM2, SLC5A10, UNC13B

Column: Table_2.XLSX-Glucose_metabolism_pathways-PRKCZ
Caption: Click here for additional data file
Genes (20): ADCY8, AKT1, AQP3, CAPN10, CFTR, CRH, GCK, GSK3A, GYS1, HMGCR, KPTN, NCOA2, NUP160, OSTN, PFKL, SLC5A9, SORBS1, SPCS1, SRF, ZAP70

Column: Table_2.XLSX-Glucose_metabolism_pathways-YWHAQ
Caption: Click here for additional data file
Genes (20): AKT2, CXCL2, DUSP12, GJB6, GPI, IREB2, LEP, OSBPL8, OSTN, PFKM, PIM3, RFX6, SESN3, SLC2A8, SLC5A1, SLC9B2, SORBS1, SPCS2, TPR, USF1

Column: Table_2.XLSX-Glucose_metabolism_pathways-YWHAG
Caption: Click here for additional data file
Genes (18): ATF4, C1QTNF1, C1QTNF2, CRH, ENY2, ESRRB, FFAR1, FKBP2, HK1, IL1B, KICS2, MPC2, NDC1, NISCH, PFKP, PPARGC1A, SLC5A2, USF2

Column: Table_2.XLSX-Glucose_metabolism_pathways-GSK3B
Caption: Click here for additional data file
Genes (17): ADCY5, ADRA2A, C1QTNF2, CALR, CREBL2, DUSP12, GCG, GCK, HK2, LEP, PFKP, SIK1, SLC5A3, SPCS3, TIGAR, TSC1, UCP2

Column: Table_2.XLSX-Glucose_metabolism_pathways-AKT1
Caption: Click here for additional data file
Genes (15): ADCY8, BAD, C1QTNF1, CACNB3, COX11, EFNA5, GATA4, GPLD1, HK3, JAGN1, MAPK14, NIM1K, PDIA4, PKM, SLC5A4

Column: Table_2.XLSX-Glucose_metabolism_pathways-YWHAB
Caption: Click here for additional data file
Genes (17): AKT1, BHLHA15, C1QTNF2, CBL, CMA1, DRD1, EDN1, EPHA5, FUT1, GPR27, IGF1, NDUFAF2, NFE2L1, NUP133, PYGL, SEC11A, TKTL1

Column: Table_2.XLSX-Glucose_metabolism_pathways-INSR
Caption: Click here for additional data file
Genes (17): AIFM1, AKT1, AKT2, ART3, ATG14, EDNRA, G6PC2, GPR119, IGF2, MAP4K4, OMA1, PHPT1, PRKACA, RFX6, SLC25A12, SLC2A3, SLC9B2

Column: Table_2.XLSX-Glucose_metabolism_pathways-STXBP4
Caption: Click here for additional data file
Genes (17): ACTN3, AKT1, AKT2, CPB2, ENO1, ENPP1, ESRRB, FKBP1B, GALM, GIP, HIF1A, HKDC1, INS, RHOQ, SEPHS2, SIK2, UGP2

Column: Table_2.XLSX-Glucose_metabolism_pathways-STX4
Caption: Click here for additional data file
Genes (16): AKT2, CLIP3, COX11, CRH, G6PC3, HKDC1, INSR, NUP37, PASK, PDX1, PID1, PRAME, RAB11FIP2, RHOQ, SEC11C, SZT2

Column: Table_2.XLSX-Glucose_metabolism_pathways-ASIP
Caption: Click here for additional data file
Genes (13): ADRA2A, APPL1, APPL2, CPT1A, ENPP1, FABP5, GCKR, IRS1, KIF5B, PCSK1, RRP8, SIRT1, STXBP4

Column: Table_2.XLSX-Glucose_metabolism_pathways-YWHAH
Caption: Click here for additional data file
Genes (14): C1QTNF12, CREM, CYBA, DPP4, FGF21, HIGD1A, INPP5K, KIF5C, MLYCD, MPC2, PHKG2, RHOQ, SEH1L, SELENOS

Column: Table_2.XLSX-Glucose_metabolism_pathways-SLC2A4
Caption: Click here for additional data file
Genes (14): ASNS, CYP7A1, GH1, GPC3, LRP1, MAPK14, MTOR, NUP50, PID1, PMAIP1, RAB11FIP5, STXBP3, STXBP4, TBL2

Column: Table_2.XLSX-Glucose_metabolism_pathways-INS
Caption: Click here for additional data file
Genes (14): AAAS, AGER, APPL2, ARRB1, CLIP3, DLAT, GCG, GCGR, GIP, PTH, PYCR1, SESN1, TNF, TRARG1

Column: Table_2.XLSX-Glucose_metabolism_pathways-PPP1R3A
Caption: Click here for additional data file
Genes (14): AKT1, APPL1, DNAJC3, EFNA5, GCK, GPC3, GPLD1, GRB10, NUP188, OXCT1, PEA15, PIK3R4, PPP1R3G, PRKCB

Column: Table_2.XLSX-Glucose_metabolism_pathways-RHOQ
Caption: Click here for additional data file
Genes (12): AKT2, ENDOG, FGF21, GADD45A, GCKR, GHRL, GPR27, HNRNPA1, KLF15, SELENOS, SLC25A1, SRC

Column: Table_2.XLSX-Glucose_metabolism_pathways-YWHAZ
Caption: Click here for additional data file
Genes (13): DDI2, DYRK2, ESRRB, GH1, GNB3, GSK3A, HSPA5, IGF1, PCK2, PHPT1, RELB, SLC29A1, TRPM4

Column: Table_2.XLSX-Glucose_metabolism_pathways-PPP1CC
Caption: Click here for additional data file
Genes (13): ANO1, EPHA5, FABP5, GIP, GPLD1, HIF1A, HK2, IFI16, INS, RAE1, SLC45A3, STXBP3, TXNRD1

Column: Table_2.XLSX-Glucose_metabolism_pathways-LNPEP
Caption: Click here for additional data file
Genes (13): ASNS, BRAT1, CDK1, ERN1, GPC3, GSK3A, HMGCR, INSR, OSTN, PGK1, PPP3CB, SLC25A12, TNF

Column: Table_2.XLSX-Glucose_metabolism_pathways-TBC1D4
Caption: Click here for additional data file
Genes (13): ATF4, FOXA2, GRB10, GSK3B, IGF1, IRS1, IRS2, KDELR2, NUP93, PEA15, RFX6, SYBU, WDTC1

Column: Table_2.XLSX-Glucose_metabolism_pathways-GYS1
Caption: Click here for additional data file
Genes (12): ANLN, BAD, C1QTNF12, FKBP1B, FOXA2, INS, KLF15, NFE2L2, PASK, PDX1, PPP1R3E, PPP2CB

Column: Table_2.XLSX-Glucose_metabolism_pathways-VAMP2
Caption: Click here for additional data file
Genes (11): ACACB, CLTRN, GPI, GSK3A, INSR, KIF5B, RAB11FIP2, RGN, SGK3, SH3GLB1, SIRT1

Column: Table_2.XLSX-Glucose_metabolism_pathways-SFN
Caption: Click here for additional data file
Genes (12): C1QTNF12, EPM2AIP1, FOXO1, HK2, IGF1, IRS1, MEF2A, MLYCD, NADK, PIK3C3, PPP2R1A, PRKCZ

Column: Table_2.XLSX-Glucose_metabolism_pathways-AKT2
Caption: Click here for additional data file
Genes (11): C1QTNF12, FFAR4, FOXO3, GAPDHS, IGF2, LRP1, MTOR, NDUFB3, NFE2L2, PMAIP1, SRI

Column: Table_2.XLSX-Glucose_metabolism_pathways-PRKCI
Caption: Click here for additional data file
Genes (11): G6PD, GCK, IGFBP3, IMPACT, LEP, LRP5, NEU1, OSTN, PIK3R1, SIRT1, STX4

Column: Table_2.XLSX-Glucose_metabolism_pathways-Unnamed_28
Caption: Click here for additional data file
Genes (10): ARRB1, ENO3, IGF1, IGFBP4, POU4F2, PRKAA1, SLC37A4, STXBP4, TXNIP, VSNL1

Column: Table_2.XLSX-Glucose_metabolism_pathways-Unnamed_29
Caption: Click here for additional data file
Genes (10): GAA, GPR68, IGFBP5, IL1B, ITLN1, MPC2, PIM3, PRKAA2, SLC25A11, SLC35B1

Column: Table_2.XLSX-Glucose_metabolism_pathways-Unnamed_30
Caption: Click here for additional data file
Genes (9): GCGR, INS, ITFG2, KCNF1, NUP88, OXCT1, PLA2G6, PRKCI, SIN3A

Column: Table_2.XLSX-Glucose_metabolism_pathways-Unnamed_31
Caption: Click here for additional data file
Genes (9): ALDOC, BCL2, DYNLL1, EIF2AK3, GCK, INSR, PTH, RAB11FIP5, SIDT2

Column: Table_2.XLSX-Glucose_metabolism_pathways-Unnamed_32
Caption: Click here for additional data file
Genes (9): BAIAP3, CDK16, DDIT4, GCKR, IRS1, NUP98, PTPN11, SLC2A1, ZBTB20

Column: Table_2.XLSX-Glucose_metabolism_pathways-Unnamed_33
Caption: Click here for additional data file
Genes (11): C1QTNF12, C2CD2L, GAS6, KHK, MEF2A, NUP107, RAP1A, SELENOT, SEMG1, SERP1, TP53

Column: Table_2.XLSX-Glucose_metabolism_pathways-Unnamed_34
Caption: Click here for additional data file
Genes (11): C1QTNF12, GAPDH, GATA4, GHRL, GNB3, LEP, NFE2L2, NR1H4, PDIA6, RNASEL, UPP1

Column: Table_2.XLSX-Glucose_metabolism_pathways-Unnamed_35
Caption: Click here for additional data file
Genes (9): ERO1B, FGF21, GPLD1, NFE2L1, PRKAG2, SLC1A2, TPI1, TRPM4, XBP1

Column: Table_2.XLSX-Glucose_metabolism_pathways-Unnamed_36
Caption: Click here for additional data file
Genes (8): ANO1, BRAF, ENO2, GCG, HECTD4, PPEF2, PRKN, ZC3H12A

Column: Table_2.XLSX-Glucose_metabolism_pathways-Unnamed_37
Caption: Click here for additional data file
Genes (9): ADIPOR1, CPEB4, ENPP1, GCK, GSK3A, PPP2R5D, PPP3CB, TERT, TRPS1

Column: Table_2.XLSX-Glucose_metabolism_pathways-Unnamed_38
Caption: Click here for additional data file
Genes (9): C3, GFAP, GHRHR, GNPDA1, GSK3B, LCMT1, NUAK2, PIK3R1, SYBU

Column: Table_2.XLSX-Glucose_metabolism_pathways-Unnamed_39
Caption: Click here for additional data file
Genes (9): ADIPOR2, CLGN, FOXA2, GCLC, NUP155, PDK1, PLA2G1B, PRKCE, SESN2

Column: Table_2.XLSX-Glucose_metabolism_pathways-Unnamed_40
Caption: Click here for additional data file
Genes (10): BECN1, DNAJB11, ENY2, GCLM, MEF2A, NR4A3, ONECUT1, PDK2, PPP2CA, RAB4B

Column: Table_2.XLSX-Glucose_metabolism_pathways-Unnamed_41
Caption: Click here for additional data file
Genes (10): ACACB, B3GNT6, BAD, CLTCL1, GPLD1, MTMR3, NFE2L2, PDK3, PFKFB4, POU4F2

Column: Table_2.XLSX-Glucose_metabolism_pathways-Unnamed_42
Caption: Click here for additional data file
Genes (10): APOD, CANX, CLTRN, EIF2AK3, GPR27, IRS2, PDK4, PID1, PRKAG2, SLC25A12

Column: Table_2.XLSX-Glucose_metabolism_pathways-Unnamed_43
Caption: Click here for additional data file
Genes (9): ADIPOQ, APPL2, ENPP1, GOT1, GPER1, IGF1, PICK1, PTPRN, TFRC

Column: Table_2.XLSX-Glucose_metabolism_pathways-Unnamed_44
Caption: Click here for additional data file
Genes (9): C2CD5, ENPP1, H4C11, IGF2, INPP5K, ITLN1, KLF15, NUP43, PTPRN2

Column: Table_2.XLSX-Glucose_metabolism_pathways-Unnamed_45
Caption: Click here for additional data file
Genes (9): FGF19, GRIK5, IGFBP3, INPP5K, PFKFB1, PFKFB2, PLK3, RAF1, SELENOS

Column: Table_2.XLSX-Glucose_metabolism_pathways-Unnamed_46
Caption: Click here for additional data file
Genes (8): CBR3, IGFBP4, NADK, PCK1, PFKFB2, PHPT1, PIK3R1, PRKCI

Column: Table_2.XLSX-Glucose_metabolism_pathways-Unnamed_47
Caption: Click here for additional data file
Genes (8): HIF1A, IGFBP5, NUP153, OCLN, PHKG2, PLA2G1B, PTH, SRI

Column: Table_2.XLSX-Glucose_metabolism_pathways-Unnamed_48
Caption: Click here for additional data file
Genes (8): CDT1, GOT2, HK1, INS, PMAIP1, POU4F2, PTPN11, STX4

Column: Table_2.XLSX-Glucose_metabolism_pathways-Unnamed_49
Caption: Click here for additional data file
Genes (8): HK2, INPPL1, NUP85, PDIA3, PID1, POMC, RAP1A, TIAM1

Column: Table_2.XLSX-Glucose_metabolism_pathways-Unnamed_50
Caption: Click here for additional data file
Genes (8): APPL2, ELF3, HK3, INSR, NKX1-1, NUP214, RNASEL, UCP2

Column: Table_2.XLSX-Glucose_metabolism_pathways-Unnamed_51
Caption: Click here for additional data file
Genes (8): FBP2, HMGCR, ITLN1, PDX1, PPP1CA, RPS6KB1, SLC3A2, VSNL1

Column: Table_2.XLSX-Glucose_metabolism_pathways-Unnamed_52
Caption: Click here for additional data file
Genes (7): FOXA2, G6PC1, GPR68, IRS1, PPP1CB, PRKCB, RTN2

Column: Table_2.XLSX-Glucose_metabolism_pathways-Unnamed_53
Caption: Click here for additional data file
Genes (8): FOXA3, GFPT1, KCNJ11, NUP210, PLA2G6, PPP1R3D, SELENOS, SORT1

Column: Table_2.XLSX-Glucose_metabolism_pathways-Unnamed_54
Caption: Click here for additional data file
Genes (8): ICAM1, JAGN1, KHK, PRKCI, SELENOS, SLC1A2, SLC33A1, SLC37A2

Column: Table_2.XLSX-Glucose_metabolism_pathways-Unnamed_55
Caption: Click here for additional data file
Genes (8): BAD, C1QTNF12, DYNLL1, GSDME, IGF1R, NUP42, PTH, SLC2A4

Column: Table_2.XLSX-Glucose_metabolism_pathways-Unnamed_56
Caption: Click here for additional data file
Genes (8): ALDOB, BAIAP3, BMAL1, GDPGP1, PDX1, PTH, STXBP3, TRIB3

Column: Table_2.XLSX-Glucose_metabolism_pathways-Unnamed_57
Caption: Click here for additional data file
Genes (8): BRSK2, HNF1A, KCNB1, LEP, PPP2R1B, PREB, PTPN11, RANBP2

Column: Table_2.XLSX-Glucose_metabolism_pathways-Unnamed_58
Caption: Click here for additional data file
Genes (7): CCPG1, KCNJ11, NFE2L1, NUP54, RAP1A, RORA, TERT

Column: Table_2.XLSX-Glucose_metabolism_pathways-Unnamed_59
Caption: Click here for additional data file
Genes (8): KIF5B, NDUFAF2, NPY1R, NUP58, RNASEL, RORC, TGIF1, TNF

Column: Table_2.XLSX-Glucose_metabolism_pathways-Unnamed_60
Caption: Click here for additional data file
Genes (7): C1QTNF12, G6PC3, PPIB, PPP1R3G, RAB11B, RPS6KB1, TSC1

Column: Table_2.XLSX-Glucose_metabolism_pathways-Unnamed_61
Caption: Click here for additional data file
Genes (8): ASPSCR1, DDI2, HMGN3, LGALS1, PBK, PFKL, PRKN, SRC

Column: Table_2.XLSX-Glucose_metabolism_pathways-Unnamed_62
Caption: Click here for additional data file
Genes (8): ADIPOR2, LRP1, MAP4K4, PCK1, PCK2, PRKACB, RTN2, TFF3

Column: Table_2.XLSX-Glucose_metabolism_pathways-Unnamed_63
Caption: Click here for additional data file
Genes (8): ADIPOR1, CLTCL1, GOT1, LRP5, NR1D1, PHLDA2, PKLR, SLC1A2

Column: Table_2.XLSX-Glucose_metabolism_pathways-Unnamed_64
Caption: Click here for additional data file
Genes (6): C2CD2L, DCXR, MDH2, PPP1R3B, SESN2, SLC2A1

Column: Table_2.XLSX-Glucose_metabolism_pathways-Unnamed_65
Caption: Click here for additional data file
Genes (6): ALDOA, BRAF, DYRK2, IRS2, LCMT1, NR1H4

Column: Table_2.XLSX-Glucose_metabolism_pathways-Unnamed_66
Caption: Click here for additional data file
Genes (5): G6PC2, PDHA1, PEA15, SLC45A3, STXBP3

Column: Table_2.XLSX-Glucose_metabolism_pathways-Unnamed_67
Caption: Click here for additional data file
Genes (5): ADIPOQ, PDHA2, PFKM, SLC25A12, TERT

Column: Table_2.XLSX-Glucose_metabolism_pathways-Unnamed_68
Caption: Click here for additional data file
Genes (5): IRS2, PDHB, RANBP2, SLC25A27, TNF

Column: Table_2.XLSX-Glucose_metabolism_pathways-Unnamed_69
Caption: Click here for additional data file
Genes (5): C2CD5, C3, NUP205, PDK1, PPP1R3F

Column: Table_2.XLSX-Glucose_metabolism_pathways-Unnamed_70
Caption: Click here for additional data file
Genes (6): ARRB1, FGF19, HK1, MIDN, PDK2, YES1

Column: Table_2.XLSX-Glucose_metabolism_pathways-Unnamed_71
Caption: Click here for additional data file
Genes (5): ASPSCR1, PDK3, PIM3, PPP1R3E, SEC13

Column: Table_2.XLSX-Glucose_metabolism_pathways-Unnamed_72
Caption: Click here for additional data file
Genes (5): ADIPOR2, MEN1, PDK4, PFKFB1, RGN

Column: Table_2.XLSX-Glucose_metabolism_pathways-Unnamed_73
Caption: Click here for additional data file
Genes (5): ADIPOQ, ADPGK, ENPP1, NEUROD1, NR4A3

Column: Table_2.XLSX-Glucose_metabolism_pathways-Unnamed_74
Caption: Click here for additional data file
Genes (5): CLTCL1, EPM2AIP1, GHRL, HK2, NGFR

Column: Table_2.XLSX-Glucose_metabolism_genes-AAAS
Caption: Click here for additional data file
Genes (516): AACS, ABCC8, ACACB, ACTN3, ADCY5, ADCY8, ADIPOQ, ADIPOR1, ADIPOR2, ADPGK, ADRA2A, AGER, AIFM1, AKR1A1, AKT1, AKT2, ALDH5A1, ALDOA, ALDOB, ALDOC, ANLN, ANO1, APOD, APPL1, APPL2, AQP3, ARPP19, ARRB1, ART3, ASIP, ASNS, ASPSCR1, ATF4, ATG14, B3GNT6, BAD, BAIAP3, BCL2, BECN1, BHLHA15, BMAL1, BPGM, BRAF, BRAT1, BRS3, BRSK2, C1QTNF1, C1QTNF12, C1QTNF2, C2CD2L, C2CD5, C3, CACNB3, CALR, CANX, CAPN10, CARTPT, CASR, CBL, CBR3, CCPG1, CDK1, CDK16, CDT1, CFTR, CLGN, CLIP3, CLTCL1, CLTRN, CMA1, COX11, CPB2, CPEB4, CPT1A, CREBL2, CREM, CRH, CXCL2, CYBA, CYP7A1, DCXR, DDI2, DDIT4, DLAT, DNAJB11, DNAJC3, DNM1L, DPP4, DRD1, DUSP12, DYNLL1, DYRK2, EDN1, EDNRA, EFNA5, EIF2AK3, ELF3, ENDOG, ENO1, ENO2, ENO3, ENPP1, ENY2, EPHA5, EPM2AIP1, ERN1, ERO1B, ESRRB, FABP5, FBP1, FBP2, FFAR1, FFAR4, FGF19, FGF21, FIS1, FKBP1B, FKBP2, FOXA2, FOXA3, FOXO1, FOXO3, FUT1, G6PC1, G6PC2, G6PC3, G6PD, GAA, GADD45A, GALM, GAPDH, GAPDHS, GAS6, GATA4, GCG, GCGR, GCK, GCKR, GCLC, GCLM, GDPGP1, GFAP, GFPT1, GH1, GHRHR, GHRL, GIP, GJB6, GNB3, GNPDA1, GNPDA2, GOT1, GOT2, GPC3, GPER1, GPI, GPLD1, GPR119, GPR27, GPR68, GRB10, GRIK5, GSDME, GSK3A, GSK3B, GYS1, H4C11, H6PD, HECTD4, HIF1A, HIGD1A, HK1, HK2, HK3, HKDC1, HMGCR, HMGN3, HNF1A, HNRNPA1, HSPA5, ICAM1, IFI16, IGF1, IGF1R, IGF2, IGFBP3, IGFBP4, IGFBP5, IL1B, IMPACT, INPP5K, INPPL1, INS, INSR, IREB2, IRS1, IRS2, ISL1, ITFG2, ITLN1, JAGN1, KCNB1, KCNF1, KCNJ11, KDELR2, KHK, KICS2, KIF5B, KIF5C, KLF15, KPTN, LCMT1, LEP, LGALS1, LIN28A, LNPEP, LRP1, LRP5, MAP4K4, MAPK14, MDH1, MDH2, MEF2A, MEN1, MIDN, MLXIPL, MLYCD, MPC2, MTMR3, MTOR, MYBBP1A, NADK, NAMPT, NCOA2, NDC1, NDUFAF2, NDUFB3, NEU1, NEUROD1, NFE2L1, NFE2L2, NGFR, NIM1K, NISCH, NKX1-1, NME1, NME2, NOX4, NPY1R, NR1D1, NR1H4, NR4A3, NUAK2, NUCKS1, NUP107, NUP133, NUP153, NUP155, NUP160, NUP188, NUP205, NUP210, NUP214, NUP35, NUP37, NUP42, NUP43, NUP50, NUP54, NUP58, NUP62, NUP85, NUP88, NUP93, NUP98, OCLN, OMA1, ONECUT1, OPA1, OPRK1, OSBPL8, OSTN, OXCT1, PASK, PAX2, PAX6, PBK, PC, PCK1, PCK2, PCSK1, PDHA1, PDHA2, PDHB, PDIA3, PDIA4, PDIA6, PDK1, PDK2, PDK3, PDK4, PDX1, PEA15, PFKFB1, PFKFB2, PFKFB3, PFKFB4, PFKL, PFKM, PFKP, PGAM1, PGAM2, PGK1, PGK2, PGM1, PGM2, PGM2L1, PGM5, PGP, PHKG2, PHLDA2, PHPT1, PICK1, PID1, PIGA, PIH1D1, PIK3C3, PIK3CA, PIK3R1, PIK3R2, PIK3R4, PIM3, PKLR, PKM, PLA2G1B, PLA2G6, PLK3, PMAIP1, POLG, POM121, POM121C, POMC, POU4F2, PPARD, PPARGC1A, PPEF2, PPIB, PPP1CA, PPP1CB, PPP1CC, PPP1R3A, PPP1R3B, PPP1R3D, PPP1R3E, PPP1R3F, PPP1R3G, PPP2CA, PPP2CB, PPP2R1A, PPP2R1B, PPP2R5D, PPP3CA, PPP3CB, PRAME, PREB, PRKAA1, PRKAA2, PRKACA, PRKACB, PRKACG, PRKAG2, PRKCB, PRKCE, PRKCI, PRKCZ, PRKN, PTH, PTPN11, PTPRN, PTPRN2, PYCR1, PYGL, RAB11B, RAB11FIP2, RAB11FIP5, RAB4B, RACK1, RAE1, RAF1, RANBP2, RAP1A, RELB, RFX6, RGN, RHOQ, RNASEL, RORA, RORC, RPS6KB1, RRM2, RRP8, RTN2, SEC11A, SEC11C, SEC13, SEH1L, SELENOS, SELENOT, SEMG1, SEPHS2, SERP1, SERPINF1, SESN1, SESN2, SESN3, SFN, SGK3, SH3GLB1, SIDT2, SIK1, SIK2, SIN3A, SIRT1, SLC1A2, SLC25A1, SLC25A10, SLC25A11, SLC25A12, SLC25A13, SLC25A27, SLC29A1, SLC2A1, SLC2A3, SLC2A4, SLC2A8, SLC33A1, SLC35B1, SLC37A1, SLC37A2, SLC37A4, SLC3A2, SLC45A3, SLC5A1, SLC5A10, SLC5A11, SLC5A2, SLC5A3, SLC5A4, SLC5A9, SLC9B2, SMARCA4, SMARCB1, SORBS1, SORD, SORT1, SOX4, SPCS1, SPCS2, SPCS3, SRC, SRF, SRI, STAR, STX4, STXBP3, STXBP4, SYBU, SZT2, TBC1D4, TBL2, TERT, TFAP2B, TFF3, TFRC, TGIF1, TH, TIAM1, TIGAR, TKTL1, TNF, TP53, TPI1, TPR, TRA2B, TRARG1, TRIB3, TRIP10, TRPM4, TRPS1, TSC1, TWNK, TXNIP, TXNRD1, UCP2, UGP2, UNC13B, UPP1, USF1, USF2, VAMP2, VSNL1, WDR35, WDTC1, XBP1, YES1, YWHAB, YWHAE, YWHAG, YWHAH, YWHAQ, YWHAZ, ZAP70, ZBTB20, ZC3H12A, ZMPSTE24, ZNF236

Column: Table_2.XLSX-Glutamine_metabolism_genes-GLS
Caption: Click here for additional data file
Genes (12): GLS2, GLUD1, GLUD2, GLUL, GOT2, KYAT1, OAT, PYCR1, PYCR2, PYCR3, RIMKLA, RIMKLB

Column: Table_2.XLSX-Lipid_metabolism_pathways-NFYA
Caption: Click here for additional data file
Genes (29): A4GALT, ACAA1, ACAT1, ACSM3, AGK, ALDH3B1, ARSD, B3GNT4, CPT1A, CYP2D6, CYP51A1, EPHX2, GAL3ST1, GDE1, HADHA, LPAR2, MBOAT2, MTMR7, NDUFAB1, NFYA, PEMT, PON1, SLC27A5, SLC27A6, SOAT1, SRD5A3, ST6GALNAC4, STAT3, TSPOAP1

Column: Table_2.XLSX-Lipid_metabolism_pathways-CYP51A1
Caption: Click here for additional data file
Genes (31): AACS, ACAA2, ACADVL, ACOT8, ACSM3, AKR1C4, ALOX5, ARSD, B3GALT5, B3GNT2, CHUK, CPT1C, CYP2E1, CYP2J2, CYP51A1, DECR1, GDE1, GPAM, HEXB, LSS, MSMO1, OSBPL5, PLA2G15, PLPPR2, PNPLA6, SGPP2, SLC27A1, SLC27A4, SPHK2, ST6GALNAC3, STARD3NL

Column: Table_2.XLSX-Lipid_metabolism_pathways-MTMR7
Caption: Click here for additional data file
Genes (32): ABCD1, ACADL, ACADS, ACADVL, ACSS3, AGK, AGPAT4, AKR1B1, ALOX5, CREBBP, CYP3A5, CYP4B1, DPEP1, GALC, GDPD3, GLA, GLB1, GPD1, HADHA, HEXB, IDI1, LCN9, LIPG, OXCT1, PLPP1, PLPPR5, PON1, PTPN11, SORBS1, SQLE, ST3GAL6, ST6GALNAC6

Column: Table_2.XLSX-Lipid_metabolism_pathways-NDUFAB1
Caption: Click here for additional data file
Genes (31): ACADL, ACADM, ACSS3, ALDH1B1, ALDH3A2, ARSF, B4GALNT1, B4GALT1, CROT, CYP4A11, CYP4A22, DGAT2, DGKZ, EBP, FDFT1, FUT9, GALC, GPD1L, HADHA, HMGCL, HSD17B2, HSD3B2, LCN1, MBTPS2, MLYCD, PIK3C2A, PLPPR4, PNPLA7, PPARGC1A, TBXAS1, TSPOAP1

Column: Table_2.XLSX-Lipid_metabolism_pathways-ACSM3
Caption: Click here for additional data file
Genes (33): ACADSB, ACER3, ACOT7, ACOT8, ARSF, B3GNT5, CTSA, CYP2J2, CYP4A11, CYP4F11, CYP51A1, DGKE, EHHADH, ELOVL5, GDPD1, GLB1, HADHB, HMGCL, HMGCS2, HSD17B14, LPGAT1, MECR, NFYC, NPY, OSBPL5, PLA2G10, PTGS2, S1PR4, SGMS2, SLC27A4, SQLE, ST3GAL2, UGT2B28

Column: Table_2.XLSX-Lipid_metabolism_pathways-CREBBP
Caption: Click here for additional data file
Genes (33): ACADL, ACADM, ACOX1, AGPAT4, ALOX5, CYP4F22, DGKD, DHCR7, ECI1, FUT9, GBA1, GBA2, GBGT1, GDPD5, GGT1, GPAM, HMGCLL1, HMGCS2, HSD17B4, HSD3B1, IDI1, LCN15, MCAT, PLPPR3, PTGS1, SC5D, SLC44A1, SPHK2, SPTLC1, ST6GALNAC5, STARD3NL, TNF, TSPO

Column: Table_2.XLSX-Lipid_metabolism_pathways-TSPOAP1
Caption: Click here for additional data file
Genes (33): ACADS, ACOX1, ACSL1, ALDH2, APOA2, ARSA, BDH1, CERS4, CHAT, COMT, CTSA, CYP27B1, CYP4F2, DECR1, DGKH, DPEP1, ENPP6, FUT7, GGT5, HMGCLL1, LCN12, LHB, MBOAT2, MBTPS2, MVK, PLA2G3, PLPPR1, PNPLA6, SLC2A4, SLC33A1, SPHK2, SREBF1, ST3GAL1

Column: Table_2.XLSX-Lipid_metabolism_pathways-PON1
Caption: Click here for additional data file
Genes (31): ACACB, ACAD10, ACADM, ACOT4, AKR1C3, ALDH3A2, APOD, BDH1, BDH2, CD36, CERK, CSNK2A2, CYP4F12, DHCR24, ECHS1, FUT2, FUT6, GGT1, HMGCS1, HSD17B1, MBOAT1, MBOAT7, NEU2, NR1H4, PI4K2B, PLPP1, S1PR1, SPTLC2, ST3GAL5, SULT2B1, TBXAS1

Column: Table_2.XLSX-Lipid_metabolism_pathways-CROT
Caption: Click here for additional data file
Genes (30): ABCC1, ACAA1, ACOT13, BDH2, CHAT, CYP24A1, CYP3A4, CYP4A11, CYP4F8, ECI2, FADS2, FDFT1, FUT1, FUT5, GBA2, GK, HADHB, HMGCR, HSD17B7, INPP4A, LPAR3, MGLL, MIX23, PLPP3, POMC, PTGIS, SLC2A1, ST3GAL2, STS, VAPA

Column: Table_2.XLSX-Lipid_metabolism_pathways-ABCB4
Caption: Click here for additional data file
Genes (30): ACAT2, ACOT6, ALDH3A2, ALOX12B, APOA1, CPT2, CYP46A1, CYP4F3, CYP7A1, DGAT2, DHCR24, ELOVL1, FA2H, FUT4, GLA, HADH, HEXB, HSD11B1, LPCAT1, MSMO1, MTOR, NEU1, OXCT2, PCCB, PIK3CB, PLD1, PON3, S1PR5, SMARCD3, ST3GAL1

Column: Table_2.XLSX-Lipid_metabolism_pathways-GDE1
Caption: Click here for additional data file
Genes (28): ACADL, ACADVL, ACAT2, ACER2, ACER3, ACSL4, ACSM6, ADIPOR2, CYP11A1, CYP4A11, CYP4F2, CYP7A1, DECR2, FDFT1, FUT3, GK2, HEXB, LPAR5, MSMO1, NAGA, NCOA1, PLEKHA5, PON2, PRKD2, PTDSS1, SMPD3, SRD5A3, STARD7

Column: Table_2.XLSX-Lipid_metabolism_pathways-AC003665_1
Caption: Click here for additional data file
Genes (26): ACAT1, ACHE, AKR1C3, ALDH3A2, ASAH1, CYP2B6, CYP2C18, DECR1, DGAT2, FUT2, GLA, HADHA, HSD17B3, HSD17B7, LPAR1, MECR, NFYC, OSBP, PRKAG2, PTGR1, SC5D, SCD, SLC27A1, SPTLC1, ST8SIA1, UGCG

Column: Table_2.XLSX-Lipid_metabolism_pathways-AGK
Caption: Click here for additional data file
Genes (27): ACAA2, ACADM, ACADVL, ACSL6, ALDH7A1, ARSB, B3GALNT1, B3GALT4, CERS4, CERT1, CPNE3, CYP2F1, DEGS2, ECH1, FUT1, HSD11B2, IDI1, LBR, LIPA, MTMR1, PLA2G3, PTGDS, PTGES2, S1PR3, SCD, SEC23A, STARD3

Column: Table_2.XLSX-Lipid_metabolism_pathways-ALDH3B1
Caption: Click here for additional data file
Genes (26): ACOT2, AGK, ALOX12, ALOX15B, ARSA, B4GAT1, CEL, CGA, CYP2A13, CYP8B1, DDHD2, DGKZ, EBP, ECI1, HADH, HEXA, NEU2, OSBPL3, PLA2G10, POMC, PRKD3, PTGS2, S1PR2, ST8SIA5, SULT1E1, TBL1X
